Paper: PMC9538943
Gene lists read by software from the paper's tables and supplementary files (Rummagene). Names were converted to human gene symbols, whatever the organism studied; row order is not kept.

Column: DataSheet4.CSV--TF_subfamily_member
Caption: Click here for additional data file
Genes (198): ZNF214 HSF1 TFDP1 NFATC1 MECOM PROX1 MXI1 ZSCAN4 MESP1 TBX20 ZNF333 TBXT ZNF324 PROP1 SMAD4 ZNF134 NR0B1 NFYB ZNF264 ATF4 IRF7 TBR1 FOXL1 NR5A1 MNX1 TCF3 STAT2 NRF1 INSM1 NFIB TFAP2D CENPB ZNF354A FEZF1 FOXM1 HLTF NFAT5 TCF12 TEAD1 STAT5A TBX21 ISX AIRE BSX NFATC2 TEAD4 ZNF350 NOTO ZNF436 HMGA1 BATF3 CEBPZ ZNF140 IRF8 TLX1 ZNF282 IRF3 FOXI1 ESX1 HOMEZ FOXB1 TBX3 POU1F1 GCM1 RFX3 BPTF ZBTB18 SPDEF RFX5 ZNF219 STAT5B NFIA TEAD3 TP73 BCL11A STAT3 IRF1 NFIC XBP1 ZNF418 MBD2 NFATC4 TFAP2A SPZ1 ARID5B FOXK1 RBPJ IRF9 STAT6 ZNF816 LEF1 FOXH1 NR4A2 PKNOX1 TBX19 NR5A2 TCF7L2 IRF2 SALL4 TBX5 ID4 MECP2 UNCX TCF7 HSF4 THAP1 MGA LBX2 FOXG1 TBX15 BRCA1 DPRX GCM2 NFATC3 RUNX3 HMGA2 ZFHX3 ZKSCAN3 NOBOX ZFX TBP ZFP82 HESX1 EBF1 TP63 RFX2 TP53 NR4A3 DMBX1 ZNF384 ZNF322 MIXL1 TBX4 TEAD2 NFYA FUBP1 NR4A1 UBP1 TFAP2C ATF6 TBX2 GMEB2 RHOXF1 NKX2-1 NFYC TCF7L1 TFAP4 ZNF423 SOX15 TFCP2 ZEB1 RUNX1 PAX1 RFX1 RFX4 PDX1 HBP1 STAT1 PRDM1 ZNF740 IKZF1 CPEB1 CBFB ARID3A PURA ARX NR1D1 ZNF652 ZBTB6 ZNF524 TCF4 ZNF382 TAF1 HINFP IRF5 SRF DRGX CXXC1 SRY RUNX2 BATF ZNF582 HOXA5 TFAP2B EOMES NR6A1 DMRT1 HSF2 VENTX NANOG FOXQ1 ZBED1 ZNF41 THAP11 STAT4 IRF4 TBX1 ZBTB33

Column: fgene-13-1008602.nxml--ID
Caption: reached 0.7 (Figure 4B). Detailed results of variables within the model are shown in **Table 2**  Detailed results of variables within the enhancer-associated signatureE2F7EIF3HINTS1LPGAT1MCATSEC61GSS18L1THYN1
Genes (8): LPGAT1 THYN1 SS18L1 EIF3H MCAT SEC61G INTS1 E2F7

Column: DataSheet3.CSV--GeneID; DataSheet3.CSV--Symbol
Caption: Click here for additional data file
Genes (318): MED10 PSMA7 IQCE CUL4A BRI3BP ATP1B1 RNMT NDUFS6 SLC30A1 MCM4 TTLL12 TENT4A TRIP13 ATF6 UHMK1 TGS1 LSM14B UPP1 DDX59 SGPL1 MON2 DHX37 PCID2 PITHD1 BPNT1 INTS7 PPP1R15B IGF2BP3 MLH3 INTS1 PGAM5 SETD5 TFG PCYT1A C9orf78 OTUD6B STYXL1 NFYA SLBP CNOT1 DUSP4 ALG1 GOLGA5 CYRIB SART3 AATF LPGAT1 PITRM1 RAB2A SLC39A11 GEM CHRAC1 CTBP1 ASB6 MRM2 ZNF622 ADRM1 COX19 EXOC4 INPP4A BPNT2 SLC35H1 TOMM70 IRS2 KNOP1 MTG2 URI1 NHERF1 CLVS1 NCAPD3 VRK1 TULP3 CAPZA1 MRPL22 DNAJB6 POMT2 STX16 XRCC2 ZNF500 C5orf34 VIPAS39 ZC3H3 MRPL36 HERPUD2 TMSB10 NSUN6 LYPLAL1 CDK9 GLB1L2 PMVK MKI67 BRAP SFSWAP CYB5B PSMG3 MCAT TBC1D23 SLC20A1 DNTTIP1 RAD51AP1 BRD9 GLB1L3 THUMPD3 PAXIP1 NTMT1 YME1L1 SMARCE1 TRIO PSMD5 SUDS3 DHRS11 UTP23 C1orf174 SYTL2 GLYR1 BRMS1L ZPR1 SH3BP5L RPL22 LIG3 MPC2 TMEM81 ICE1 PAPOLA LPIN1 NSMCE2 GLRX3 MRPS28 LRR1 ZNHIT3 KPNA7 DNAJC2 E2F5 PRKDC ZFP41 SMYD2 COL18A1 NELFCD LRRCC1 HEATR3 CCDC138 SUPT5H GGNBP2 NDUFA10 HUS1 MRM1 EFHD2 CMBL FN3KRP SOX4 EXOC3 ACVR1B POLE ZFHX3 FPGS KDELR2 MRPL30 STT3B ZNF696 ZFAND3 FAM217B NDRG1 VPS35L MAEA DENND10 PRELID3B REEP4 PAX9 C6orf132 MRPS5 PON2 RPS6KB1 NUDCD1 TFDP1 EEF2KMT THYN1 DAGLB SRA1 OTUB2 TERT NQO1 MRPS11 FBRSL1 SCAMP3 FGD6 NOS1AP AEBP2 METTL13 ACP1 RAI14 DNMT3A SLC12A7 RUSC1 EIPR1 ACTR3B CTSA HDGFL2 C11orf86 TOR1A CCDC91 FASTKD3 SEC23IP ZC3H18 LETM1 VMP1 ATXN2 GID8 MED27 SQLE GBA1 SINHCAF CALM2 SEC61G WDR91 EIF3H PACRGL MPLKIP POM121 CCNK ST14 TXNL4A LYPLA2 CBX8 BUD13 NDUFA9 BRIX1 VIRMA BHLHE40 GLI4 OXR1 AACS GSTZ1 SPATA46 SNAPC1 ARFGAP1 DDX51 PMPCB PPP5C NUP155 DHX33 IL36R SMURF1 LIPK ADAM12 PCCB TMCO1 WNT3 RNF139 PON3 MRPL32 LRRC47 NET1 KRAS PLXNA1 EP400 ZNF572 CLDN4 NSF RBBP5 TUBGCP3 RBBP6 ACACA AASDHPPT EIF3B NOL10 MRPL46 DCTN5 TERF2 DROSHA MYO16 DNAJC11 ARHGEF5 RIMOC1 VPS26B ACTR5 YAE1 MED28 RPP38 PSMC2 WASHC5 UBE2I ACAD8 NSD2 CHCHD3 YTHDF1 LRSAM1 C5orf22 ACYP1 C17orf67 ORC5 FASTKD4 NOC4L TAF4 SAMD4B CBX4 ZNF202 DBR1 TAF8 NCOA5 GET4 C1orf226 NR1D1 MRPS30 PC NSUN2 PON1 IER3IP1 RSL1D1 ASPH TMEM184A GRTP1 NCAPG2 MRPL33 PHF20L1 RPL12 TXNDC9 SS18L1 UTP15
